Paper: PMC7472860 (part 1 of 2)
Source: Rummagene, which extracts columns of genes from supplementary tables. Genes are given as human symbols even where the study used another organism, and not in the table's order.

Column: mmc1.xlsx-Table_A-GPM_gene
Caption: Supplementary S1
Genes (1227): GLIPR1, RSAD2, IRAK2, IL21R, ICOS, HSP90B1, IFI35, CSF3R, SFRP1, DRAM1, H1-0, CASP8, TNFRSF21, DAPP1, LST1, AGBL4, MARCO, ADAM28, TRIM34, PCNX2, BCL2L14, ATOSB, RHPN2, TNFSF10, FLT3, RAP1A, ITGAL, C1D, RMDN3, PLCXD2, CCDC191, HTR3A, CFAP36, IFIT1, CLEC4D, SEZ6L2, BEST4, SOD2, IGFBP2, CMTM8, PXT1, TFAP2C, LHFPL2, IFI44, MYL12A, CD55, SERPING1, SNX1, DCK, BIRC3, MS4A6A, TPD52L1, GHRL, VAMP1, AKAP5, DENND3, PRICKLE2, AMY2A, CYBRD1, MRFAP1L1, TRPC1, TLDC2, EZH1, KCNMB4, SUCLG2, LCP2, CD48, CREBZF, CD4, PTPN22, PIK3C3, TICAM2, IFIT3, PTPRC, CFH, RDH5, SGPP1, PDCD10, GOLGA6B, C16orf54, ZNF75D, MAEL, BTBD8, UBA7, ACSL3, PKIG, FNDC3B, PRSS21, KIR3DL2, PUS10, ST8SIA4, AP3B2, TMEM156, DCST2, IFITM3, COPS2, KLF9, LILRA3, ANKRD22, DPYS, BATF2, PPP1R14C, CD80, IL31RA, SLAMF8, XIAP, NR1D2, PSMB8, ABTB1, OBSL1, DDX60, NCMAP, GCC2, PBXIP1, LAG3, MCOLN2, GOLGA7, C1GALT1C1, ACTR3, TMEM25, ZMAT1, BCL11B, CLNK, CDK19, MRAP2, MIA2, CXCL9, RTP5, CD6, CCKBR, KCNT2, EAPP, BRWD1, TNF, SRGN, NSUN7, XAF1, ZNF80, ERLEC1, OR13A1, ARAP2, CUL2, SLFN12L, TERF1, GBP7, DLG3, TPSD1, EMB, POT1, MLLT3, FYB1, WAS, CIAO2A, CP, DUSP6, ARHGAP30, TIPE2, NUS1, ANAPC4, CCL2, STK33, TRAT1, CD7, GZMB, IRF2, SELL, ZNF683, PDCD1, SLFN14, IL10, COL4A3, FGD2, RCSD1, EHBP1L1, HHATL, STAT5A, FCRL2, UPB1, PHF1, KHDC1, SYVN1, S100A3, IL33, MAGEA1, LYSMD2, TNFRSF25, RAB23, BTNL8, CD200R1, NFE2L3, GOLM1, GAB3, B2M, PAX8, HMCN1, SMTNL1, CA6, FHIP2A, SPEF2, SNRPB2, IRAG2, RNASE4, LRP1B, IFNG, MRPS6, SUSD3, BIN1, NKG7, XCL1, OMA1, HEXD, ARID4B, CD53, NTN4, XCL2, MRGPRX3, TEF, IFI6, SP140, MAP2K1, LIF, ERO1B, C4BPB, IRF7, STK17A, RCN2, DDO, ADGRE1, KCNMB1, SYNM, MT2A, SLC25A12, OCSTAMP, NT5C1B, TARP, SIRPB2, ZEB1, IGSF6, PRDM8, IL4I1, FBXL5, GPR158, FAM184A, HMGB2, WSCD2, UBXN4, GPR25, MED30, APOL2, PPP1CB, GALNT7, TRANK1, SLC39A8, CYBB, ZFAND6, SLFN13, KCNJ10, MS4A2, SAP30, CCR3, RHOH, CTSS, KCNA3, KDM7A, P2RY10, SPATS2L, KIF16B, C1orf21, CAMK2N1, NLRC3, EVI2B, FHAD1, PNMA2, POLR2K, NPHP3, PSMA2, THEMIS, ZDHHC19, ADORA1, CD180, C17orf75, SLC16A11, KCNJ11, CYSLTR1, MYCN, TRAPPC3L, GIMAP5, INPP4A, KLHDC2, PPP1R3F, SLA, CCAR1, IDO1, CLIC4, BANK1, ATP1B1, YTHDC2, SPRED1, RNF213, CNBP, FGF2, GLCCI1, LGALS9C, FOXN2, ADGRE5, IPCEF1, FADS3, ODF2L, CARD9, ARHGAP15, PLAAT5, CD59, KLRC4, PARP14, TRIM31, PRAM1, SIT1, CST3, BTN3A2, C1orf54, ARMC8, KLHDC7B, UBQLNL, UTRN, CSF1, GNGT2, GCH1, CPVL, SLC22A4, SUSD6, GIMAP6, IFI27, NOX4, CSGALNACT1, TNIP3, CSF1R, SYCE1, CACNA1I, CLEC4A, KYNU, EIF4A2, PSMA8, LILRB2, TREML2, NXT2, TBC1D10C, GCNT1, PHEX, DDX24, CD86, OTULINL, EBAG9, HOXA2, STX16, MCTS1, SPAG6, IL2RA, DOCK8, AIM2, SVIL, F2R, POU2F2, RPS25, PLCL2, SP140L, AGAP5, ITGB3, CBX7, TNFSF4, KALRN, BNIP2, VWA5A, FFAR4, TRAF3IP3, HK3, PRLR, APOL1, C1QA, SIGLEC10, UBD, CARF, IL18RAP, KIAA0040, CD40LG, TESPA1, CBLN3, TBX21, NUGGC, NDRG1, ADA2, FCGR2A, ERMN, MBD4, FCRL1, TIMD4, SAMD9L, SELPLG, MICU2, CC2D2B, PLCH2, ALPK1, FGF22, MSS51, TMEM176A, APOBEC3G, IFI44L, SEL1L3, CCR5, CCNDBP1, ABTB2, NLRP7, KLRC2, SH2D1B, SELENOT, TMEM273, BTK, PYHIN1, GABARAPL2, FAM209A, FAM20A, IKZF3, LCN12, OR52N4, OASL, FCGR2C, ACOX2, TRAF1, STYK1, CDRT4, CEACAM4, POFUT2, PCNP, PPP2R2B, FOXA3, UBE2L6, REC8, ICAM1, MBD2, BTN3A3, AARD, RXFP1, HSD11B1, LMO2, RBM34, APOD, RNASE6, NCK1, USP15, RNF11, IDO2, CD46, TTC24, ATXN1, GRIK1, ITGAD, PSMA4, CSF2RB, MS4A1, TLR7, ZNRF2, ARRDC5, HAPLN3, CATSPER2, CD79A, SORL1, SLAMF1, RNASE2, S100A1, LRRC8C, MTX3, LGALS2, PSME1, PRDM1, BET1, PTGS1, SMIM43, KLRD1, PTPN6, CD33, C2, TMEM267, DTHD1, PI4K2B, ADGRG5, CAPZA1, VPS13C, IL18R1, AXL, SAMHD1, SUZ12, GBP1, GPR141, IDS, ERC2, TLR4, ABLIM3, PYROXD1, MGAT4A, IL15, GIMAP2, N4BP2L2, EPSTI1, CCDC170, LYZ, ST3GAL6, CSPG4, TIFAB, CNOT6L, ITGB2, CD8A, NAB1, MRC1, TBL1XR1, IL18BP, LRRK2, ADPGK, SH3BGRL, C10orf105, NAA20, ENPP4, IZUMO4, SYCE3, GBP5, UBXN10, GIMAP4, SGCE, EAF2, TNFRSF17, SEMA4D, CR1L, OAS2, PSMA3, CCR2, SPATA32, NPTN, CPED1, CNTNAP3, EMC2, TENT5C, HTATSF1, FCN1, XRN1, TRIM21, GZMA, WARS1, UBE2W, PCMTD1, RBM46, CD274, SIRPG, CNTD1, ASPHD2, NEURL3, GORAB, SLC5A3, PDGFA, BEX3, NAPSA, MAN2B1, FAM241A, ARHGAP9, PILRA, ZC3H6, TMEM158, ALK, AGAP6, TMEM176B, TNFSF13B, SCIMP, TRIM22, CD3D, YME1L1, CST7, AFAP1L2, GTSF1L, IL27, CXCR6, NCOA7, CSGALNACT2, TLR8, ARPC5, ADAMTS20, PAIP2, DOCK2, ATP8B4, LAMP3, CYLD, TLR2, MFNG, ACRBP, DPYD, TMC2, OAS1, CALML4, CD8B, IL12A, CD69, EFR3B, SLA2, HSPA13, BHLHA15, TBC1D15, TAPBPL, SP100, FZD6, TNFRSF18, ANKRD24, ZMYND15, CTSC, LGALS9, SIGLEC11, TFEC, CALCOCO2, CORO1A, SRPRA, DTX3L, CPEB4, AMD1, MYBPC3, PARP15, PCNT, VAMP7, SATB1, GRIPAP1, KHDRBS3, COL22A1, LAIR2, APBB1IP, STAT4, GBP2, TRAFD1, SLC16A8, CD226, RNF114, SIGLEC5, P2RY13, FAR1, CALHM6, MEF2A, TNFSF8, CD14, RGS13, CAVIN1, DPEP3, CD70, KBTBD12, SSTR3, CD37, PSD4, DOCK11, FGF7, RIPK3, FAM89B, BCO2, PRPS2, DNAH6, RGS18, CD244, GRAP2, GAPT, CHI3L1, GGNBP2, EFCAB7, CDK14, GLCE, ARMC1, ATP6AP2, ELAPOR1, RPGRIP1, METTL24, MEGF11, VAV1, SERP1, TRIM14, KCNN4, SLC2A10, SAMD9, RBM20, PLA2G1B, AHR, MBNL1, PHC3, SAMD13, C5orf58, ISL2, FCRL3, TNFRSF9, RELL1, FOLR3, CDKN1B, NOL8, GFI1, NBN, TRIM9, PLXNB3, ARRB2, TNFRSF4, IFIT5, TOR1AIP1, KLHL20, VNN2, UBASH3A, CLEC17A, KCTD18, DDHD1, GSAP, FRG1, MCL1, ALOX5AP, MOSPD2, OSCAR, CSF2, FGL2, PSMB9, SLFN11, VAV3, PRELID3B, KLRC1, CLMN, MORC3, FGF13, FCGR2B, KRCC1, EBI3, ABCD2, HAVCR2, PPM1B, CD38, RASSF4, SH3TC2, FBP1, CCDC122, ZBTB32, RTN1, IRGM, SKAP2, RAB3IP, ROPN1, AIF1, HBP1, TYROBP, CCR8, BCL6, ZNF638, BST2, CLEC2L, RBM43, STIM2, DZIP3, TBXAS1, FPR2, RASGRP1, SPRY2, CLEC4E, TIGIT, STX12, UTS2R, SCP2, FAS, TENM1, TRIM5, TMPRSS3, SECTM1, SERPINE2, ILDR1, CTAG1B, KIR2DL4, UBA3, CCR6, SNRPN, SAMD3, IGFBP1, SLAMF7, MAGED2, ARL6IP5, APOL6, SP7, SP110, VRK2, RAB8B, JAKMIP2, PIK3CG, ST6GAL1, MANEA, STAT5B, NCF1, MAOB, WIPF1, TRIM69, HERC6, CXorf58, GCA, IL18, ITM2A, JAKMIP1, PLA2G2D, GZMK, RASAL3, GIMAP1, CD47, YPEL5, GABRR1, PACSIN1, IRF8, MDGA1, STAG2, CD72, STEAP2, GOLGB1, MRAS, SPMIP8, CCL7, ART3, MAGEA6, MLKL, JSRP1, RPGR, TMX1, CD3G, GRIK4, CIRSR, TNFRSF11B, CPA6, TM6SF1, CD96, BIN2, GLDN, CREG1, SAMSN1, S100B, GIMAP7, MANBA, SKAP1, LY9, ANXA1, MAGEA9B, ARHGEF3, CRTAM, CCL8, LPCAT1, IGFL4, FLVCR2, IL10RA, PTPRE, SEPSECS, CIITA, PGCKA1, AKAP6, APOBEC3F, N4BP1, PPM1N, ARRDC3, SPATC1, FNDC9, PRKAA1, PATL2, RBL2, ARMH1, RRM2B, NFAT5, TOX, APOL4, GLRX, PML, AHI1, JAK2, TASL, LINGO3, ZC3H12D, IFITM1, FASLG, LAX1, TNFSF14, ADAM8, RABGAP1L, TBC1D8, APIP, CCDC88B, SPAG8, ZNF438, LILRB4, SLC35G2, AOAH, LAP3, STAP1, PKD2, TRIM61, N4BP2L1, PHF11, ACSL6, PALLD, PTK2B, MYADML2, ACSL4, PRPH, IFNGR1, ACSM3, DNAJC5B, BEND4, CHD6, AFTPH, TSPAN32, APLP2, SLC26A2, MTSS1, GPR84, ERAP2, CXCL10, IL7, SLTM, GPR65, IRF9, CDC37L1, ATP11B, ANGPT1, STRC, RXRG, ERGIC2, TMF1, ADAMDEC1, HLTF, CPA5, OAZ1, FUT8, CFL2, RGL4, CYB5R4, VSIR, ZDHHC13, SNX14, PLEK, LRCH2, SNX4, HCK, ABCA5, RABL3, SLC7A7, AGK, L3HYPDH, SCOC, C3AR1, SERPINA1, TAP1, KDM4C, C11orf21, NEGR1, SSX1, RANBP3L, LILRB1, ARID5A, BLK, KIR2DL3, SGCB, CASS4, BLNK, LYPLAL1, PARP4, TERF2IP, GPR31, YAE1, CD1B, KIF5A, CD5L, CR1, STAT1, ZNF831, GOLM2, LTB, GOPC, BTBD19, LCP1, SNRNP27, CD74, CXCR3, ZNF25, CD247, SLC22A17, CASP3, PDCD1LG2, RTP4, PTPN7, FERMT3, MYO5B, MKLN1, FMNL2, SLC25A53, IFNAR2, CTBS, TCAF2, CARD11, HDGFL3, USP33, PTPRO, ITGAM, SGK3, CCNI2, AKAP9, LCK, MBTPS2, PPCS, ASF1A, SIGLEC1, FAM174A, TLR10, BPI, CARMIL2, ABI3, APOL3, SP4, DOK2, HEXB, IFNAR1, SLC9A7, SPINT2, CASP12, ARHGAP25, KLRK1, CDC40, SPOCK2, SPI1, NLRP6, ATP5F1E, ISG15, BTBD16, CEP70, CLEC6A, FCRL5, LAMA4, LTA, CD19, NLRP14, TLR1, CLDND1, CLEC9A, FAM177A1, ITM2B, IFIT2, MAP3K7CL, GNG2, FBXO8, PCED1B, P2RY6, IFT80, TAPBP, LOC391322, FAM20C, RIGI, ATG3, ANTXR2, SLAMF6, CCPG1, SENP7, TOGARAM2, CTDSPL, FUNDC1, FAM135B, MNDA, ANKRD45, TMEM106B, IKZF1, MYO1F, GPR174, QSOX1, MLXIPL, LOXL4, CD164, KIR3DL1, MAGEC2, EID1, SERPINA3, MPZL3, C1RL, PMFBP1, NCKAP1L, GSDMB, CCL25, RASGRP2, CAMK4, TCL1A, DUT, THYN1, ADRB1, APOBEC3H, TUBE1, XBP1, TAGAP, SORCS1, TBC1D8B, IBTK, CXCL11, FBXO6, GBP4, TCEA1, TTC39C, LILRB5, SLC2A5, CCL4, NKAPL, HCLS1, SIGLEC16, ECEL1, NSRP1, DSTN, NOD2, IFIH1, ALG13, RNF175, CCDC50, TSTD1, FAM3C, P2RY14, NUPR1, FCGR1A, ACAD11, FAM133A, PARVG, GPR171, GNB3, BTN3A1, SEC62, ANKRD13C, SYNE4, PLAAT4, MT1H, OGFR, SCAMP5, PARP9, ALOX15B, BLOC1S6, DDX60L, PARP12, EPB41L2, NLRC5, CLIC2, IL15RA, CHRNA6, CCDC152, LYRM1, IRF1, GTSF1, CFAP54, PRMT2, CIMAP1B, NR1H3, NME8, CR2, INPP5D, PIM2, NCR3, CASP7, CYTH4, CD40, RETREG1, RUFY4, SH2D1A, CD5, TMEM14A, SCCPDH, NCF4, MT1X, B3GALT1, CMPK2, LAIR1, FCRL6, CD27, NEK7, DNAH1, TIFA, SOWAHD, LAPTM5, CD163, DCAF10, PSMD10, HOXA3, PPP1R2, SEMA3B, SNX10, LAT2, LRRC25, POU2AF1, STAT3, CPEB3, CLEC7A, C6orf62, SEC31B, HELB, BATF3, C5orf15, ITSN2, FCGR3A, RNF13, CHRDL1, PIK3R6, PRKACB, ANKK1, CD2, BTLA, FPGT, NUB1, GBA3, MAFB, VAMP5, ZBP1, SPN, CTSW, NLRC4, GPR82, SCFD1, PYCR2, MAGEA3, HSPA6, ZNFX1, CD302, JPH1, WNT1, WNK4, SNAP23, HAMP, C1QC, MED12L, C1QB, CRIP1, MBTPS1, BCAS4, NMI, SNX20, EFCAB13

Column: mmc1.xlsx-Table_A-BPM_gene
Caption: Supplementary S1
Genes (1235): ZNF710, FEM1A, PMPCA, BICD2, PDE11A, MAP2K2, NALCN, TCF15, LSS, GBX2, SLC25A39, LURAP1L, FUT2, GALNT2, MAP6D1, POLE, AP2A1, OAZ3, PGAM1, GLI1, RIPPLY3, AK1, FLNC, KATNIP, RCC1, FABP4, CBLN2, PRSS22, AEN, ACRV1, ANO1, IVL, SLC16A5, WDR77, LTBR, UQCC2, EFCC1, NOP2, ZNF74, OPA3, HSD11B2, ESAM, TM7SF2, KANSL2, UNC45A, CHAF1A, PPM1H, KRABD3, NOM1, OPN4, GSK3A, AURKB, SERPINB3, MMP23B, SPON1, MINDY1, TFAP2E, SLC45A3, HAPLN4, SHPK, ZFP28, EHMT1, E2F3, FOXC2, ZNF423, TRIM45, TICRR, LRRC43, ATG4D, NOLC1, CDCA3, TBCD, RNF168, TSEN54, BLM, TMPPE, TTLL4, BAIAP2L2, RABIF, ATAD3C, CEP89, ATRIP, ADAMTS15, MAGI3, FIBIN, DGCR8, CCM2L, KLRG2, IMPG1, NKX2-8, VDAC3, NCAPG2, SLC16A12, VANGL1, KCNH2, ALDH1B1, PRPF4, PLAC9, KDM2B, UBE3B, TENM2, PAQR5, ZNF488, CDCA4, MTCH2, HMOX2, PAQR4, FOXS1, OCA2, GTF2IRD1, LTK, TUBB4A, MSX2, FLVCR1, HAGHL, SEMA6D, GTF3C1, KBTBD11, POR, DLL3, PAICS, CA8, CRYM, SLC45A2, BOK, ME3, DCUN1D5, HSD3B2, TTYH2, PBRM1, GGT6, STOML3, NECTIN4, NYNRIN, DGCR6, ZNF500, STARD5, LRCH3, TMEM168, GTF3C5, CDYL, CDH5, PWP1, GPRIN2, ADAM33, ZBTB39, ZNF416, FAM43B, PFAS, ZC3H10, LETM1, DEPDC5, MRPL35, SKP2, CORO1C, C15orf61, CDC6, PIP4K2C, FAM162B, UBAP2, TSC22D2, KLF5, MAGED4, GRM6, PKMYT1, DOK6, TRIM7, TIMCC, HBB, NTMT1, HYLS1, SNRPD1, NAA80, AJAP1, PDCD11, PSMC3IP, CFAP65, MSANTD3, SEMA6A, LYPD1, BCORL1, ULK1, LRRC3, XPNPEP3, DUSP7, CENPM, EPN1, NARS2, ARK2C, ATP11A, TCEANC2, PTTG1, DHDDS, USP35, UHRF1, OSR2, YARS2, USP54, NOS2, ARHGEF15, CRNN, TSPAN9, MKS1, TMEM250, WNK2, MKI67, DSC3, CDC42BPB, GPSM2, TMEM92, MSI2, CBX8, GOLGA7B, FBLN1, SDHAF1, INKA1, HSPBP1, EPHA5, SLC35A4, RPS3, FAM86B1, MEOX1, C8orf58, HADHA, PXMP4, BRI3BP, MFSD2B, SYN2, LRRC55, RAB3D, SLC25A25, HSPA12B, RNF144A, SLC47A2, KANK4, HUNK, PAAF1, TUBA1C, MGAT5B, NEMP1, FXN, PHC1, NOCT, HMGB3, CACNA1H, PCSK9, NR5A2, COL5A3, BCKDHA, THRAP3, PID1, TTLL11, NOAZFP, DDX41, NPTX1, KIF4B, NEK3, DPH2, POF1B, FAM110D, NDC1, HHAT, WDHD1, TMEM11, H4C8, ZNF598, SMIM12, WBP11, SPRR2E, CFAP251, INTS9, FAM184B, SFN, AVPR1A, SUV39H1, RRP1B, LRRC42, DOLK, SRRD, POC1A, ATP9B, EMC6, PHACTR4, KDELR1, CDIP1, TMEM253, TARBP2, GPRC5C, HECW2, NOL9, KCTD10, AKR1C2, CXCL8, ZNF689, CEACAM6, WDCP, OLFML2A, ARX, ZNF880, PAMR1, VTCN1, DYNC1H1, EN2, BCL7C, COL1A1, KRTAP5-2, POLR2A, JPT1, ALKBH2, POLE4, BIRC5, EYA3, EBF2, FAT4, SH3PXD2B, BORCS5, FANCE, ZSCAN5A, RACGAP1, PADI3, ATP1A2, SCAP, GPR20, SLC7A4, ACE2, GCNT2, SLC31A1, RP1L1, ZNF814, MMRN1, MDC1, CAMSAP3, NACC1, NUAK1, MRPL41, GREB1, LIMD1, GNAO1, GLRX5, TMEM240, ART5, IRX5, RBM24, DMAC2, NT5C, VPS33B, DECR2, SRD5A3, EFHD1, SLC25A15, HBA2, REXO4, CPSF4, FABP3, HOXC9, MYORG, ESPL1, UMPS, EPHA2, ADAM12, UQCRFS1, ADRA1D, LAMC2, GRK6, GDPD5, POFUT4, AQP7, CHRNA7, BTBD9, SLC35D4, MMS19, RUNX1T1, TBX15, ADAT3, UNG, NACC2, CCNB2, NUP35, NUFIP1, ZNF574, PSMD9, DSC1, ANKLE2, OSCP1, POU4F1, FBRSL1, ZNF551, POLR1G, FERMT1, ATP4A, EEF1A1, RTL8A, TDP1, GNAL, ZNF117, CFAP157, PGAM5, RABL6, NCALD, MRPS12, UTP20, FECH, DCT, VEPH1, DDIAS, SEC16A, TMEM132E, SFTPC, PAXIP1, IGFBP4, HSPA4, KIF20A, PRND, TTYH3, THRA, TFAP4, ZNF114, DDX51, CLCN7, ANKRD52, FGF11, KCTD21, COL21A1, EPS8L1, RBM28, DPM2, EIF3I, SH2D5, GSTP1, VTI1A, ST6GALNAC3, CCNF, FOXP2, PIK3R2, UQCC4, NCAPD2, DTL, TACO1, THY1, PLIN2, SLC9A2, ZNF629, RRP8, PRC1, KIF1C, ARMC7, NECAB2, UBAC1, THAP11, SLC38A12, PRG2, ABCC9, MFSD12, CDH6, TJP2, NCAM2, BYSL, MYO16, CS, CXCR2, NUDT14, FBXO17, SMAGP, MPV17L2, ERCC6L, SLC4A2, EXD3, IPO4, RITA1, TIPE1, TTLL10, CHGA, HRH1, CSMD2, CIB2, ATF7, WDR5, DLX3, ARRDC4, MCF2L, SEMA5B, PRKG1, SAFB2, ECSCR, HDAC4, CACFD1, KCNH1, CD207, ADCY9, SEC61A2, MVD, NRF1, JCAD, HSD17B2, TCF19, ODF2, SAMD4B, ST6GAL2, ISG20L2, ACTG1, STK35, ZSCAN12, PCDHGA2, BCL7A, IPO13, CST2, ATP6V0A4, DSG3, ALDH4A1, CIDEB, BRD3, GPR143, TROAP, PYM1, MICALL1, GPR62, ZIK1, NEK2, CTNS, POLR1E, GSTO2, GLT8D2, NMRK2, TYRP1, GIPC1, PLEKHA5, NSMF, BCAR1, PRTG, PLEKHG6, PPP2R2D, LYPD6B, KCNQ5, SOCS2, RBMS2, IMMP2L, PDSS1, RALYL, SLC16A9, VPS53, HGSNAT, EIF3C, CLSPN, CELSR1, CKAP2L, POLR1A, PGP, JPH2, CDT1, ZBED3, UBAP2L, XPO4, ZNF628, NOP16, GPI, CD248, EVPL, H2AZ1, LATS1, FLG, DCTN2, FDX2, S1PR3, SMARCA4, TRAIP, TH, RETSAT, PDF, MYCT1, NID2, RAI2, SMYD4, ZNF578, ADAMTS10, ADAMTS2, GTF3C2, SH3YL1, EEF2KMT, EXOC2, NPR1, NUP188, RPP25, RNLS, H3C2, FAT1, MICAL2, SPRR3, NT5DC2, TIRAP, ADCY4, MYOZ1, CCDC8, MRPL27, KRT14, LRRC4B, FAM161A, PDK3, RPS2, TBC1D24, RECQL4, RREB1, MYG1, SPNS2, MCUR1, CDC42EP1, PKN3, KRT4, LRRC8A, ZNF135, RRAD, PTDSS2, NRARP, DUSP14, ABHD14B, IGLON5, LHX6, FOXL2NB, RASSF10, H2BC12, KPNA2, RGS9BP, TRUB2, ATP6V0B, ZNF676, ASPN, LYPD3, TIMM13, TWNK, AVEN, CCBE1, LRR1, COMMD1, ST8SIA2, GABRG3, UCHL3, DPP9, TPCN2, LAMA1, MPDU1, MTHFD1L, ZNF285, G6PC3, PA2G4, HOXC8, MLXIP, HHIPL1, PSMB5, NHSL2, BICC1, DPP6, VWF, DDI2, KIFC1, PROM1, ORC1, BAK1, PCSK5, TUBGCP2, WFDC1, REPS2, LHB, PLEKHG4B, ZNF98, GINS2, C17orf67, TMEM233, RDH13, CCDC169, SAMM50, BEND3, PEX26, PROSER1, AVPR2, PCP4L1, COG8, NGF, ALKBH7, MVK, NEFL, BUB1B, BTBD7, ZNF219, VKORC1L1, NTHL1, URB2, COQ4, CHSY3, FAT3, AFG1L, PLIN4, UBQLN4, AGTR1, RAC3, NELFB, KLHL18, CENPO, FITM2, CD300LG, FAT2, ZNF296, DNAH10, TMEM201, ROBO4, GMEB1, NCCRP1, ZKSCAN2, GATAD2A, SOX21, STARD3, POMT2, PDCD2L, DOLPP1, ZNF695, SPRYD4, TTLL12, MTFP1, GAL, SIPA1L3, FAM174B, GALNTL6, ADGRG1, NHEJ1, GJB5, B3GLCT, TRIM29, LRRIQ3, ZNF8, ZNF703, KCNQ4, FBXO27, RERG, GCN1, SPOUT1, RIOX1, APOM, KLHL30, LY6G5C, SDR16C5, SNRNP25, COL25A1, TMEM184B, SLC1A7, CTPS1, DCLRE1B, PARPBP, TMEM97, TMBIM6, MAST4, GIT1, SACK1H, PPRC1, SNTA1, PAM16, ZNF232, PWWP2B, GABRA5, DCTN5, NHSL1, TRIM28, RNF39, MRPS7, PDHA1, KIRREL1, KLK13, PAPSS2, SOX6, FGFR4, DKK1, VAX2, DES, BLOC1S3, MCRIP1, TDRD10, FSTL4, AAMDC, C22orf23, ESRP1, SLC3A2, DPF1, PMM2, SLAMF9, PLK1, ERG, EMC8, CDK8, SPRR1B, CCNA2, ATL3, AOC3, AGPAT4, PPIL1, PRICKLE3, TUBB4B, NME1, ALG9, FNIP2, WNT11, SLAIN1, PPM1L, GFOD2, APLNR, GNL3L, CD93, APOLD1, OMG, DONSON, CASTOR2, PROM2, CACNA1C, PSEN2, DNAJA4, LMNB2, COMTD1, DIPK2B, FBXW8, ANKRD13B, PLAGL2, TELO2, NAB2, NR6A1, NUP85, BAHCC1, ACTR1A, MYL9, TDRP, PITX1, HBQ1, MRPS25, CDC25A, RHCG, PAQR7, SYDE1, KRT80, ECHS1, ANO7, BCHE, CD99, HNRNPUL1, ZNF329, AXIN1, NDUFAF8, MAP6, EIF4ENIF1, TANGO6, FOSL1, ZNF667, ZNF70, ELP6, HRAS, ARSB, CPAP, CCDC177, C2orf72, THAP8, INA, ATG9B, DACH1, SLC17A7, FASTKD2, TIGD2, ABCC1, EMP3, FOXM1, SLC6A9, EIF2B4, PARD3B, SCN4A, PDE2A, EFNA3, HADH, EPHX3, POLR2E, ALOX12B, MMP24, NT5C3B, SLC29A4, ZNF75A, DOCK6, FHOD3, PITRM1, SERPINB5, PRXL2B, SCAF4, ZNF407, SAMD1, TEAD4, NECTIN1, ADCYAP1R1, MRPL37, CAMSAP1, SLPI, ZMAT3, CREB3L1, DNMBP, RMI2, RABEPK, ZNF418, DIAPH3, ECT2, SNX29, OSGIN1, BCL6B, POLR3A, TMEM204, MLST8, LCOR, PINX1, PEAR1, UBE2O, CDA, ANKS1B, ACTB, SRA1, MAST2, ZNF71, SERPINB13, KIF24, GLE1, PCDH19, JPT2, FOXL2, STOX2, ZNF197, ANKRD9, SETMAR, PRADC1, MRPL21, GJA1, ASPRV1, TMEM220, USB1, TUBB3, RAB32, TPX2, ARHGEF17, UNC5C, SYNGR1, CRYBG2, MON1A, SORCS3, PLPPR4, MRPL36, SYT7, ZSCAN22, CARD10, DIPK1C, FARS2, CTH, PRRG3, UBALD1, ZFPM1, SLC25A13, ARHGEF4, NME2, PARVB, KRT27, NME6, PDE3A, ZDHHC9, RFXANK, FOXI2, HOXC5, FANCC, CLEC14A, SPRN, PTH1R, SLC25A3, CDK15, CXCR1, CLUH, LARP1, RIOK1, CCDC137, FGFBP1, TIMM21, ZNF671, ACOT9, GATA2, ZNF772, CDCA2, ALG14, NAF1, SLC25A23, TGM3, TOMM40, PGBD1, B4GALT2, TRPM1, CAMKMT, KLHL36, CSNK1E, TMEM117, SH3BP4, POLR2D, MXRA8, ZNF787, FLT4, PPM1D, SLC27A4, NPM3, GPIHBP1, DBF4B, RAD54L, CDC20, NCS1, B3GNT4, PTRH1, TUFM, SUSD4, NSDHL, DIS3L2, C4orf46, HDHD5, SNF8, DCP1B, C6orf132, POMK, NEIL2, COL20A1, USP43, TMEM120B, PAEP, RBM38, ZNF79, ZNF366, FOXRED2, AURKA, PPP1R26, PIK3CD, NEURL1B, PIAS4, SIX2, UBB, N4BP3, IRX3, HES2, PITX2, MCRIP2, FZD10, LRP4, FGD1, CDC25C, LAGE3, PKP1, PGM5, DYNC2I2, RCOR2, CAP2, PRPH2, SLC49A4, BTNL9, VAT1, TUBB8, MEGF6, TINCR, SPRR2A, PRKAG2, KCNS1, DDX31, CERS3, ZNF398, KRT13, ZC3HAV1L, CFAP74, ZNF205, SSC4D, KRTCAP3, H4C11, HPDL, APCDD1, ZBTB45, RNF10, IDH3B, GLIS1, GPR4, OGDHL, PCDH12, EMP2, CEP68, SYDE2, PANK1, BCAN, ADAMTS12, RHOV, S100P, ENPEP, KCNA7, KIAA1958, ADISSP, ZNF746, ZNF649, METTL22, WDR62, TMEM132B, TPPP, RFLNB, DPYSL5, KLF16, COL5A1, COL17A1, CDH3, RASL12, GFRA2, ACCSL, SLC38A4, BUB1, ABCC2, CHRNA3, NDNF, CTXN1, PIGV, SCARB1, CTSV, CHD4, PGM1, EGFR, HEYL, SLC25A51, HUS1B, GRWD1, TMEM94, WNT9B, EXO1, KIF9, URM1, JAG2, C19orf73, NRM, FAM86B2, NOP9, SLC30A1, CCNE1, SOX7, NOTCH3, KCNA5, MACF1, CCDC134, PHF13, PRR11, C12orf43, PLIN1, PRDM4, MACIR, MCM10, POLDIP2, KRT6A, RNF24, ZNF786, NUDT8, IGF2, SOX12, ONECUT2, PDE9A, EDNRA, CCSER1, AJUBA, WSCD1, SGO1, FAM222B, MYO10, SERPINB7, SIMC1, ZNF142, SMARCD1, CDH24, ZDHHC3, ALDH3B2, CYTH3, ARHGDIA, PAK4, ALG11, PNPO, AACS, PLLP, LRRC41, HSD17B1, SNCA, STK32C, TEN1, ROR2, SIX6, DDN, TOP3A, DTYMK, TXNRD2, TXNL4A, DUOXA1, AUNIP, ADAMTSL2, SHB, COQ10A, HLF, CDH13, PARL, COA6, VDAC1, GPC3, SRL, CLN8, ZNF91, KIF2C, BARD1, ZDHHC11, LAMB4, INPP5A, GSTA1, SLC22A1, MEAK7, NTAN1, TMEM222, TSPAN18, SET, SLC13A5, ZNF124, HAS2, GRID1, MARS2, LEP, A2ML1, MTCL2, EARS2, GNA11, EGLN3, EXOSC6, GEMIN7, SSNA1, SLC67A2, MRPS2, CA14, DNMT3B, HROB, CHD7, YBX3, FAM124A, SOWAHB
